Paper: PMC13510955
Gene lists read by software from the paper's tables and supplementary files (Rummagene). Names were converted to human gene symbols, whatever the organism studied; row order is not kept.

Column: v1.xml-Table_1-Unnamed_0
Genes (31): AKT1 APC ARID1A ATM BRAF BRCA1 BRCA2 CDKN2A CTNNB1 CYLD EGFR EP300 ERBB2 FAT1 FBXW7 FGFR1 FGFR2 FGFR3 HRAS KMT2C KMT2D KRAS NOTCH1 NRAS PIK3CA PTEN RB1 SOX2 STK11 TERT TP53
